Paper: PMC6113280
Source: Rummagene, which extracts columns of genes from supplementary tables. Genes are given as human symbols even where the study used another organism, and not in the table's order.

Column: 41598_2018_Article_31304.nxml--Candidate_gene_rank
Genes (42): ABCG2 ANXA10 AQP5 ARRDC3 BCL2 BPNT2 CERKL COPA CREBRF CSF2 CSF2RB DGAT1 EDN3 FKBP2 GHR GLI2 HAL HDAC3 HFM1 HMGA2 KDM5A KIT KITLG KLHL1 LAP3 LCORL NPBWR1 NTRK2 NUCB2 PCCA RAD50 RETREG1 RGS7 RPL7 SFTPD SH3PXD2B SIRT1 SYK TMEM68 TNKS TRPV5 XKR4

Column: 41598_2018_31304_MOESM2_ESM.xlsx-Signatures_of_selection-Unnamed_12
Caption: Supplementary Table 1
Genes (412): AAAS ABCC8 ABCG2 ADAMTS3 ADGRB2 ADK AGAP1 AGL AGPS AHCY AHI1 AIG1 AK2 AK5 ALG10B ANAPC16 ANKRD11 ANKRD12 ANKRD55 ANTXR1 ANXA10 APBB2 APOL2 AQP6 ARAP2 ARFGEF1 ARHGAP25 ARID1B ARMH3 ARRDC3 ASCL2 ASTN2 ATOH1 ATP10A ATP11B ATP5F1B ATP6V0E1 ATP6V1H ATRNL1 B3GALNT1 BARHL2 BAZ2B BCHE BCL2 BHLHE23 BLZF1 BPIFB3 BPNT2 C16orf95 C1orf167 C3orf18 CACNA1C CALHM3 CAPZA2 CARF CARS1 CASP4 CAVIN1 CBX5 CCDC60 CCDC7 CCDC77 CCDC91 CCND2 CCT2 CDH1 CDH19 CDH7 CDKL2 CDKL4 CENPA CENPC CEP72 CERKL CFHR3 CHL1 CIBAR2 CLDN14 CMPK1 COMMD8 COPA COPS5 COX4I1 COX5B CPNE4 CREBRF CRIP3 CSF2 CSF2RB CTNNA3 CXCL13 CYB5D1 CYP4F8 DAAM1 DCK DEF8 DELE1 DGAT1 DGKG DIMT1 DNAJC12 DNAJC21 DNASE1 DOCK3 DOCK5 DPH6 DRAXIN DRC2 DRC3 DSC2 DSEL DTD2 DUS4L DUSP6 ECHDC3 EDC4 EDEM1 EEA1 EFNB3 EHBP1 EIF5A EPB41L5 EPCIP ERGIC1 ERICH3 ETFBKMT ETV5 EXOC6B FAM110B FANCC FARP1 FBXO15 FBXO2 FBXW11 FER FERMT3 FGF6 FMN2 FRS2 GBE1 GBP5 GBP6 GFPT2 GGH GHR GIMAP1 GIMAP5 GKAP1 GLI2 GLIS3 GNAL GNAQ GRHPR GRIK3 GSK3B GSTO2 GSX2 GZMK GZMM HAL HDGFL3 HERC1 HERC2 HERC3 HERC6 HFM1 HIBADH HM13 HMGA2 HPGDS HPS1 HPS6 HTR1E IBTK IL24 IL5 IPO13 IQSEC1 IRF1 ISLR ITCH ITGA2 JADE2 JPT2 KCNB2 KCNE2 KCNIP1 KCTD17 KCTD8 KHDRBS2 KIF12 KIF1B KITLG KLHL1 KLHL24 KRABD3 KRT8 LAP3 LCORL LEMD3 LIN28B LPIN1 LRBA LRRC28 LRRC40 LRRIQ3 LRRTM2 LUM MAD1L1 MAN2B2 MAP4K3 MAP7 MAPK9 MARS2 MARVELD3 MATR3 MCM4 MED28 MEF2A METTL25 MFNG MGAT4C MICU3 MOCS2 MPV17L2 MRPL1 MUC16 MYH15 MYO10 MYO9A NBEA NCAPG NCSTN NDUFS6 NDUFV2 NEK1 NEURL1B NFATC3 NLGN2 NPBWR1 NPPC NPTN NSG2 NT5E NTRK2 NUCB2 NUDCD3 NUP133 NWD2 OCIAD2 OGDH OPRK1 OR10AG1 OR2T2 OR2T5 OR2T6 OR4A47 OR7A17 OR7E24 OR8G5 P4HA2 PACRGL PCCA PCDHB4 PCSK5 PDE3B PDGFD PDGFRA PELP1 PFDN1 PFN1 PLAAT1 PLEKHG7 PLPP1 PLPP2 PODNL1 POLR2K PPARG PPFIBP1 PPP1R2B PREX2 PRIM1 PRMT6 PRMT8 PRR13 PSMD14 PTAR1 PTN PTPRK PTX3 PYURF RAB22A RAB2A RAB3GAP1 RAB42 RAD50 RALY RANBP10 RAPGEF4 RB1CC1 RCAN1 REEP6 RELL1 REP15 RETREG1 RFX4 RGS20 RGS7 RP1 RPL26L1 RPL7 RPS4X RSPO2 SDCBP SEC24B SELENOI SEMA6B SERHL2 SH3GL1 SH3PXD2B SH3RF2 SHISA3 SLC22A4 SLC22A5 SLC25A26 SLC27A6 SLC2A4 SLC35F3 SLC38A11 SLC39A10 SLC4A10 SLC6A11 SLC6A18 SLC9A3 SMARCC1 SMIM23 SNUPN SNX10 SPAG16 SPG7 SPINK2 SPOCD1 SPRY1 SPRY2 ST6GAL2 ST8SIA6 STC2 STEAP3 SULT1C4 SVIL SYK SYT10 TAF13 TARS3 TECRL TGS1 TIGD2 TIMM29 TLE4 TMCC3 TMEM185B TMEM254 TMEM33 TMEM50B TMTC2 TNFSF4 TNKS TONSL TOX TREX1 TRPV5 TSPAN11 TSPAN33 TTLL8 TXNL1 UBAP2 UBE2D3 UBE2J1 UBE2K UBE2U UBE2V2 UBE3A UBP1 UBR3 UBXN2B UGT2A3 UNC13B UNC93A USF3 USP42 VAT1L VEGFC VPS28 VPS45 VPS9D1 WDR19 WIF1 WNT2B WRAP53 WWC2 XKR4 XRN1 YARS2 ZBTB4 ZDHHC23 ZFAND3 ZFP1 ZMYM5 ZNF274 ZNF32 ZNF622 ZNF644

Column: 41598_2018_31304_MOESM2_ESM.xlsx-Signatures_of_selection-Unnamed_13
Caption: Supplementary Table 1
Genes (240): ABCB10 ACAD9 ADAMTSL5 ADK AFG2A ALG10B AMN1 ANKRD12 APBA1 APOD ARL8B ARMH3 ARRB2 ASIP ATP13A5 ATP6V0A1 ATP6V0E1 ATP6V1H ATPAF2 ATRIP BAZ2A BCAP29 BCLAF1 BEND4 BNIP1 BOLL BPIFB4 BTBD9 CALHM1 CAMK2B CC2D1A CCDC59 CCT2 CDC34 CDH3 CHD3 CHD7 CHIC2 CHRNB1 CLDN24 CLDN7 CLEC3A CLRN2 COL16A1 CSMD1 CSPP1 CYP2R1 DCAF16 DCN DDIT4 DGKG DGKI DNAH7 DNAJB1 DNAJC4 DNM1L DPH2 DUS2 DUSP6 EIF2S2 EMC8 EXOC3 FBXL2 FBXL22 FBXO31 FBXO44 FBXW11 FCMR FKBP2 FPGT FRS2 G3BP2 GABRB1 GBP3 GBP5 GIMAP7 GNA14 GNRH1 GPR156 GPR33 GPS2 GPX4 GSTO1 GSX2 GZMA HACE1 HBEGF HEMK1 HERC5 HNRNPA1 HNRNPA2B1 HSF1 IFNGR2 IL17REL IL5 IMP3 IRF1 ISOC1 ITGA2 KCNIP4 KCNMB1 KDM5A KIAA0513 KIF2A KIT KLHL6 KRT18 LAP3 LCORL LDHD LEMD3 LRG1 LRRC7 LYN MAB21L1 MAB21L2 MAD2L2 MAP3K12 MAP4K3 MAPK8IP3 MED28 MEF2A METTL25 MIER2 MOB1B MOCS2 MPND MPPE1 MPST MRPL15 MRPL36 MRPS35 MTHFR MTREX NAP1L4 NBEAL1 NCSTN NDUFA12 NHLH1 NME7 NSMAF NTS NTSR2 NUTF2 OCA2 OCIAD1 OR1M1 OR2T34 OR2T5 OR52E2 OR5D13 OR8D2 OR9G1 PAIP2 PCDH12 PDLIM4 PDS5A PGCKA1 PHLPP1 PHLPP2 PKD2 PLAC8L1 PLCZ1 PLEKHG7 PLEKHO1 POC1B PPM1K PPM1L PPP1R42 PROKR1 PROSER2 PSPC1 PYROXD2 RAB3A RACGAP1 RAD50 RALB REM1 REST RETREG1 RFC1 RGS20 RIC8B RND1 RPL13 RPL23A RPL26L1 RRAGD RRP7A SDHAF3 SERINC1 SFTPD SIRT1 SLC22A31 SLC22A5 SLC6A19 SMARCAD1 SMIM23 SMO SOFU1 SOX17 SPATA2L STAP1 STIP1 STRA6 SULT1B1 SYN2 TBR1 TCEA1 TM2D3 TMED4 TMEM167B TMEM185B TMEM256 TMEM68 TNNI3K TONSL TP53 TPPP TRAP1 TRNAU1AP TTPA TUBB3 TWSG1 UBE2V2 VEPH1 WIF1 WRAP53 XTBD1 YIPF2 YTHDF1 ZBTB5 ZDHHC2 ZFTRAF1 ZNF239 ZNF318 ZNF467 ZNF596 ZNF622 ZZZ3

Column: 41598_2018_31304_MOESM2_ESM.xlsx-Signatures_of_selection-Unnamed_14
Caption: Supplementary Table 1
Genes (175): ABCC10 AGTRAP AHCYL2 ANP32E AQP5 ATP10D ATP2B1 ATP6V0B ATP6V0E1 ATP8A1 B4GALNT3 BDH1 BMP10 BPIFA2 BSG CALHM2 CAPZA3 CASP4 CCDC59 CDC20B CDH15 CDK10 CDKN2AIP CFAP95 CHAF1A CHIC2 CHMP4B CISH CNOT6L COG5 COPA COPS5 CPNE7 CREBRF CRYZ CSPP1 CTNNA1 CWH43 CYP7A1 CYSTM1 DCAF15 DCAF16 DDX28 DDX56 DEFB124 DNAJB12 DNAJC28 DNAJC4 EEA1 EFNB3 ELP5 EPB41L5 ERGIC1 FAM184B FBN2 FBXO6 FCAMR FGF11 FKBP11 FZD3 GABRR1 GBP6 GID4 GIMAP4 GIMAP8 GLO1 GREB1 GSX2 HERC4 HERC6 HPGDS IL5 IMPA2 IPO11 IRF8 ITGA1 KCTD9 KDSR KEL KERA KLHL5 KRT78 LARS1 LCORL LCP2 LDB1 LRIG1 LRRC10 LYN LYPLA1 MCPH1 MED11 MSRB3 MTFR2 MYO10 NAA38 NAGLU NDUFV2 NFE2 NFE2L3 NR2C1 NUDT22 NUDT6 OR2T1 OR4C46 OR51G2 OR7G1 OR8B2 PCDH1 PCSK4 PDGFRA PEX19 PGM2 PHLDA2 PIK3C2A PIM3 PKP2 PLIN5 PLSCR3 POLDIP3 POLR3B PPFIBP1 PRKDC PSKH1 PTGES3 QDPR RAD50 RALB RALBP1 RASSF9 RELL1 RFTN2 RPL26L1 SCRT1 SHISA5 SLC17A9 SLC23A1 SLC39A4 SLC4A4 SLC9A3 SLX4 SNX33 SPMAP2 SPP1 STK10 SYT10 TAC1 TAF12 TANGO6 TANK TARBP2 TAT TBC1D26 TCEA1 TERT TFAM THAP6 TIMP4 TMEM68 TMTC3 TP53 TST UBA6 UBE2B USP3 USP6NL VPS28 WDR12 WDR47 YBX2 YEATS2 ZCCHC7 ZMYM2 ZNF622 ZNRF1

Column: 41598_2018_31304_MOESM2_ESM.xlsx-Signatures_of_selection-Unnamed_15
Caption: Supplementary Table 1
Genes (130): ADAMTS19 ANGPT2 ANKRD11 AP1G1 APLF AQP2 ARTN ASNS ATP1B2 BIRC7 BNIP1 BRD9 C2CD4C CA14 CARM1 CATSPERQ CCDC51 CCT8 CFAP276 CFAP92 CIDEA CLCN6 CLPTM1L CORIN CREBBP CRELD2 CXCL16 CYB5R3 DBNDD1 DCUN1D4 DDX23 DEFB123 DLG1 DLK2 DNAH2 DOCK2 DPEP1 DPEP2 DRG2 E2F6 EFCAB9 EPYC FAM184B FBXO44 FGD4 FGD6 FGF2 GART GBP2 GIMAP4 GNRHR GPX8 HSD17B1 IGIP ING2 KBTBD8 KIT KITLG KLB KRT4 LYPLA1 MAD2L2 MANSC4 MAP3K5 MAP6D1 MAPKAPK3 MCMDC2 MDGA1 MICU1 MOS MPHOSPH8 MYPN MZB1 NEURL1 NEURL4 NHLH1 NUDT22 NUDT4B OR14C36 PDLIM5 PELO PEX19 PGM2 PIGR PIK3C2G PLCL1 PLIN4 PLK5 PM20D2 POC1B PPP1R42 PPRC1 PTPN4 PTPN9 RALBP1 RBMS2 RCC1 RCHY1 RFX1 RNF14 RPL26L1 RPS13 SAR1B SIL1 SLC22A4 SLC30A9 SLC39A4 SLC67A1 SLC6A13 SMUG1 SPG7 STAP2 TCEA1 THAP11 TMEM102 TMEM225 TMEM230 TMEM88 TMPRSS6 TNK1 TPGS1 TRPT1 TSEN2 TYW3 VPS4B YBX2 ZFTRAF1 ZMIZ2 ZNF276 ZNF341

Column: 41598_2018_31304_MOESM2_ESM.xlsx-Signatures_of_selection-Unnamed_16
Caption: Supplementary Table 1
Genes (104): ACSF3 AGPAT5 ALG12 APH1A ASIC1 ATOH7 ATP1B2 B4GALT2 BMPR1B C19orf25 C19orf38 C1GALT1 C1orf116 C8orf44-SGK3 CCER1 CDKN1C CENPT CEP290 CEP83 CHMP1A CHST4 CIMIP4 CLCC1 COASY CPSF1 CTDNEP1 DCAF8 DNAH8 DPEP1 DPEP3 DRAXIN EFCC1 EIF4B EPHA5 EXOC3 FBXL6 FBXL7 FBXO2 FOXI1 FPGT FST GBP7 GID8 GIMAP1 GJA3 GMEB1 HDAC3 ID1 KDM6B KIFC2 KLHL42 LIAS LNX1 LOC102723475 LRRC66 MADCAM1 MAGI1 MATR3 MCIDAS MED28 MELTF MINAR2 MKRN2OS NFAM1 NINJ2 NOLC1 OR2M4 PARL PDCD11 PDE7B PLAG1 PLEKHA7 PLXNB1 PPP4R1 PRIM1 PROB1 PURA PXMP4 RGPD8 RGS20 ROCK2 RWDD4 SERPINB5 SHBG SHC2 SLC12A7 SLC2A4 SPEM1 SRSF12 STIP1 TCF25 TIPE1 TJAP1 TMEM33 TMTC3 TOM1L2 TRPT1 TUBB6 UBE2N UBTD2 UBXN6 USO1 VANGL2 WNT10B

Column: 41598_2018_31304_MOESM2_ESM.xlsx-Signatures_of_selection-Unnamed_17
Caption: Supplementary Table 1
Genes (88): A4GALT ACAP1 ADCK5 AFG3L2 AGTRAP ANKRD11 APC2 ARAP3 ARFGAP1 ARFGEF1 ASIP ATP2B1 ATP5MK ATP6V1H ATXN1L B3GNT5 BOP1 C1orf54 CCDC24 CCNO CEP290 CHCHD7 CHMP1A CIMAP1D COL28A1 COX4I2 CPSF1 DCAF8 DISP3 DRC4 ELAPOR1 ELOVL3 FANCA FIP1L1 GABARAP GKN2 GLS2 GP9 HCN2 HDGFL2 IL2RB INSYN2B KCNAB3 KDR LAP3 LRRC73 LRRIQ3 MKRN2 MLX NDUFS4 NKD2 NLGN2 NPC1L1 NPPA OR2M3 PARP4 PBLD PHACTR4 PIGZ PNRC1 PPEF2 RCAN1 RLIG1 RPL13 SAT2 SERPINB12 SGCB SLC12A4 SLC66A3 SLC6A12 SMARCD1 SPATA24 ST13 SUCLG2 TMED1 TMEM176B TMPRSS11D TNS2 TRAPPC11 TRIP13 TSNAXIP1 UGDH UNC5C VANGL2 VEGFB VEZT XKR5 YOD1

Column: 41598_2018_31304_MOESM2_ESM.xlsx-Signatures_of_selection-Unnamed_18
Caption: Supplementary Table 1
Genes (74): AHRR ARL15 BCL2L1 CDK10 CIART CIMAP1D CIMIP5 CLDN7 CPNE7 DHX29 DIDO1 DISP3 DNAJC18 DPEP1 E2F1 FAM90A1 FBXO48 FIP1L1 FKBP2 FOXH1 FXR2 GPD1 GPSM2 H2AZ2 HNRNPH3 IBSP IQSEC3 ISY1-RAB43 KCNIP2 LCAT MADCAM1 MBD3 MCF2L2 MYDGF NAAA NCBP2 NPPB OR2T33 PEA15 PFKFB2 PHF23 PLIN4 PLXNC1 POC1B PRELID3A PSMC3IP RANBP10 RLIG1 RNF167 RNGTT SCFD2 SDR16C5 SERPINB13 SLC52A2 SMARCA4 SMIM14 SPATA18 SPIRE2 SPRYD3 SPRYD4 ST3GAL3 TAF5 TAFA1 TAMM41 TIMCC TMEM176A TMEM256 TMPRSS11A TRAPPC1 UBIAD1 VCPIP1 XKR4 ZC3H11D ZNF821

Column: 41598_2018_31304_MOESM2_ESM.xlsx-Signatures_of_selection-Unnamed_19
Caption: Supplementary Table 1
Genes (64): ACTL10 ADCK5 ANGPTL7 ATP2B1 C1orf167 CASQ1 CDH18 CNBP CNTROB COL20A1 COX14 CPNE7 DAZAP1 DNM2 DPEP1 DPP9 DUSP6 DVL2 FANCA FBXL6 GKN1 HSPB3 IGFBP6 KCNF1 KCTD11 KDR MAD2L2 MED18 MEPE METAP2 MIP MRPS21 MTREX MYBL1 OR2L13 PITX3 PLCB3 PLIN5 PLSCR3 POLRMT PURB RAF1 RASL11B RUFY2 SCFD2 SCX SDAD1 SDR16C5 SENP5 SERPINB4 SH3PXD2A SLC6A9 SOX15 SPATA2L SPIRE1 TAFA4 TMPRSS11F TPGS1 USP46 WASHC1 XKR4 ZC3H11D ZNF23 ZNF596

Column: 41598_2018_31304_MOESM2_ESM.xlsx-Signatures_of_selection-Unnamed_20
Caption: Supplementary Table 1
Genes (55): ADCK5 ATP1A4 BAD CATSPERQ CCER1 CDC34 CHMP1A CHRNA4 COPG1 CPA6 CXCL9 DEFB103A DLAT DNAH2 EIF5A ELP5 EOGT FAIM2 FBXO6 IST1 KITLG LDLR LRG1 MPDU1 MTHFR MTOR NECAB3 NUDCD3 OGA OR2L8 PAK2 PCGF6 PDIA6 PLEK PPP1R16A PRPF3 RASL11B RBSN SERPINB11 SHC2 SMIM33 SNX18 SOAT2 SPIRE2 SPP1 TFG TIMELESS TMPRSS11E TNK1 UBXN6 USP44 USP46 VPS9D1 WNK1 ZNF276

Column: 41598_2018_31304_MOESM2_ESM.xlsx-Signatures_of_selection-Unnamed_21
Caption: Supplementary Table 1
Genes (52): APOF ATP1A2 ATP6V1C2 C20orf144 CD68 CDK10 CERS5 CHAF1A CNRIP1 COX8A CPSF1 CSAD CTDNEP1 CXCL10 DDX11 DNA2 EPYC EXOC1L FBXO44 FGF22 GAMT GPR137 GPS2 GUCY2D GZMM HMCES INA MEA1 MRPS25 MYO1G NPM3 OR2AJ1 PKD2 RPL13 RPRD2 SCRT1 SEMA6B SERPINB7 SLC22A31 SLC52A2 SPATA18 SPC24 STING1 TCFL5 TMF1 TMTC3 USP46 VPS9D1 VXN YTHDC1 ZNF276 ZNF705B

Column: 41598_2018_31304_MOESM2_ESM.xlsx-Signatures_of_selection-Unnamed_22
Caption: Supplementary Table 1
Genes (48): ABCG2 ADHFE1 AHCY ALOX15B ANTXR1 BSG CCM2 CDV3 CEP290 COL9A3 CXCL11 DGAT1 EIF4A1 FANCA FBXO2 FGF8 FKBP4 FLRT1 GABARAP GPM6A GPT H1-10 IGSF8 ISL1 KANK2 KCNK4 KERA MROH1 NEURL4 NOL10 NT5C2 RNF126 SERPINB2 SGCB SH3GL1 SHCBP1 SIL1 SLC25A16 SPATA2L SPG7 SRD5A3 TARS2 TCF3 TMEM40 UBA3 UGT2B10 ZNF276 ZNF740

Column: 41598_2018_31304_MOESM2_ESM.xlsx-Signatures_of_selection-Unnamed_23
Caption: Supplementary Table 1
Genes (44): ACAP1 ALOX12B ARL6IP5 ART3 C2CD4C CAMK2B CBFA2T2 CDH15 CNNM2 DNAH2 DOCK6 ECM1 ESM1 FBXL6 FLRT1 GBF1 HCN2 ITFG2 ITGB7 KCNJ9 KCNK4 KIAA2013 LRRC66 LRRTM3 LUM NDUFS7 NR2C2 OGFR PPM1K PPP1R1A PPP3R1 RAB7A RLIG1 RRS1 SLC22A31 SLC39A4 SPATA2L TCF25 TMEM165 TNFRSF11A TNK1 UBE2D2 VPS9D1 WDR17

Column: 41598_2018_31304_MOESM2_ESM.xlsx-Signatures_of_selection-Unnamed_24
Caption: Supplementary Table 1
Genes (37): ADAMTSL4 ALOXE3 ANGPTL8 ANKRD11 AS3MT CDH15 CDK10 CLOCK DCN DCUN1D4 ESRRA FANCA FSTL3 GPX4 GZMK HERC6 KCNJ10 KCTD11 LMOD3 MRGBP NFKB2 PDE1B PHF23 PLOD1 PNO1 POLRMT RAD52 RARG RPN1 SERPINB10 SLC33A2 SPATA4 TET1 VPS28 YKT6 ZC3H11D ZNF276

Column: 41598_2018_31304_MOESM2_ESM.xlsx-Signatures_of_selection-Unnamed_25
Caption: Supplementary Table 1
Genes (32): ACSF3 ASB5 BTG1 CATSPERQ CHMP1A CTNNA1 CWH43 CXXC5 DISP3 DNAAF10 FAM174C FANCA FRMD4B GCK GZMA HERC5 ITCH KCNQ2 NCKAP1L NRIP2 PGBD2 PLSCR3 PRSS57 PSD RELCH SLC61A1 SPIRE2 TNFSF13 TNK1 TRMT112 TSPAN16 USP46

Column: 41598_2018_31304_MOESM2_ESM.xlsx-Signatures_of_selection-Unnamed_26
Caption: Supplementary Table 1
Genes (31): ACSF3 C1D CBFA2T3 CCAR1 CDC20B CIRBP CYP17A1 DPEP1 DVL2 DYNLRB1 ESPL1 FBXW4 FGF22 GTSF1 MGAT4C MYL7 NAA40 NTSR1 OCIAD2 PALM PDCL2 PIGN PLSCR3 PRDX5 PYURF RAB3D RECQL4 SPCS3 SPIRE2 TEX52 TNFSF12

Column: 41598_2018_31304_MOESM2_ESM.xlsx-Signatures_of_selection-Unnamed_27
Caption: Supplementary Table 1
Genes (26): CCDC88B CPNE7 DPCD FOXM1 GFPT1 GPX8 HERC3 ITGA5 LRRC14 MAP1LC3A MIDN MISP NMU OCIAD1 PFDN5 PLEKHG7 POLD2 PRDX5 RNF126 SPIRE2 STOX1 TCF25 TMEM205 TMEM256 VEGFC WBP1L

Column: 41598_2018_31304_MOESM2_ESM.xlsx-Signatures_of_selection-Unnamed_28
Caption: Supplementary Table 1
Genes (25): ACADVL AEBP1 ARL3 CCDC159 CCDC88B CTNNA3 EFNA2 EXOC1 FRYL FSTL3 MACROD1 MCIDAS MYG1 NAP1L5 NFU1 NLGN2 PLEKHG7 POLL RHNO1 RPL13 SCRT1 SNTA1 SPMAP2 TCF25 ZNF385A

Column: 41598_2018_31304_MOESM2_ESM.xlsx-Signatures_of_selection-Unnamed_29
Caption: Supplementary Table 1
Genes (23): AAAS AAK1 ATP5F1D AZU1 BTRC CCNO DDX50 ERC1 FAM13A GPR84 LRRC24 NLGN2 NTS PIGU PLPPR2 POLM PRSS57 RPS6KA4 SFXN2 SPATA18 TUBB3 VPS35 ZAR1

Column: 41598_2018_31304_MOESM2_ESM.xlsx-Signatures_of_selection-Unnamed_30
Caption: Supplementary Table 1
Genes (22): ANXA4 BLVRA C8orf82 CBARP CDK5RAP1 CEP135 COPZ1 DDX21 DEF8 DHX29 DLG4 EEA1 LBX1 MACROD1 PALM PRTN3 SLC10A4 SP7 SPG7 SWSAP1 TRIM8 TUBB3

Column: 41598_2018_31304_MOESM2_ESM.xlsx-Signatures_of_selection-Unnamed_31
Caption: Supplementary Table 1
Genes (22): ANKRD11 CBFA2T3 COA1 DBNDD1 DEF8 DGAT1 ELANE EPOR GMCL1 KIFBP MISP MTREX NFE2 RASSF9 SGCB SLAIN2 SP1 SPEM1 STK11 SUFU TLX1 TP53INP2

Column: 41598_2018_31304_MOESM2_ESM.xlsx-Signatures_of_selection-Unnamed_32
Caption: Supplementary Table 1
Genes (19): ARHGAP39 AZU1 BPIFB1 DBNDD1 DRC4 HNRNPA1 KAZALD1 LRRC66 MIER2 NUDT4B PLPP1 RGL3 SBNO2 SLC22A31 SNRNP27 SRGN STK17A TEC TMEM102

Column: 41598_2018_31304_MOESM2_ESM.xlsx-Signatures_of_selection-Unnamed_33
Caption: Supplementary Table 1
Genes (19): CBFA2T3 CBX5 CDH15 DCUN1D4 DRC4 FGF11 HECW1 HSF1 MXD1 NCOA6 ODAD3 PARP8 PLPP2 POLR2E PRTN3 SFXN3 TXK UBE2N VPS26A

Column: 41598_2018_31304_MOESM2_ESM.xlsx-Signatures_of_selection-Unnamed_34
Caption: Supplementary Table 1
Genes (17): ACSF3 ARHGAP45 BOP1 BPIFA1 CHRNB1 CWH43 ELANE NIPAL1 PCBP1 PDZD7 PRKCSH PTBP1 SHCBP1 SLC38A9 SMUG1 ST13 SUPV3L1

Column: 41598_2018_31304_MOESM2_ESM.xlsx-Signatures_of_selection-Unnamed_35
Caption: Supplementary Table 1
Genes (15): ABCA7 BPIFA3 C2orf42 CFD CNGA1 CRACD DDX4 ELAVL3 HKDC1 HOXC4 LZTS2 MRPL42 PTBP1 SCX ZBTB4

Column: 41598_2018_31304_MOESM2_ESM.xlsx-Signatures_of_selection-Unnamed_36
Caption: Supplementary Table 1
Genes (14): ALX1 CFD COMMD5 GGT7 HK1 IL31RA MED16 NFXL1 OCIAD2 TIA1 TMEM259 TNFSF12 TWNK ZNF653

Column: 41598_2018_31304_MOESM2_ESM.xlsx-Signatures_of_selection-Unnamed_37
Caption: Supplementary Table 1
Genes (14): AASDH BPIFA2 CORIN ECSIT EMB GRIN3B MED16 MROH1 MRPL43 PCYOX1 R3HDM4 SOCS2 TACR2 TNFSF13

Column: 41598_2018_31304_MOESM2_ESM.xlsx-Signatures_of_selection-Unnamed_38
Caption: Supplementary Table 1
Genes (12): ACSS2 CNN1 EHD3 IL6ST KISS1R LRRIQ1 OCIAD1 R3HDM4 SEMA4G TSPAN15 WDR18 ZNF7

Column: 41598_2018_31304_MOESM2_ESM.xlsx-Signatures_of_selection-Unnamed_39
Caption: Supplementary Table 1
Genes (12): ANKRD55 ARID3A CAPN14 CRADD EIF4A1 ELOF1 GSS KISS1R NEUROG3 PPAT SLF2 ZNF34

Column: 41598_2018_31304_MOESM2_ESM.xlsx-Signatures_of_selection-Unnamed_40
Caption: Supplementary Table 1
Genes (10): ACP5 ARID3A CD68 FAM241B GALNT14 HCN1 MYH7B PAICS TSPAN19 WDR18

Column: 41598_2018_31304_MOESM2_ESM.xlsx-Signatures_of_selection-Unnamed_41
Caption: Supplementary Table 1
Genes (9): CAPN13 COL13A1 GRIN3B MPDU1 SLC6A15 SRP72 TRPC4AP WDR18 ZNF558

Column: 41598_2018_31304_MOESM2_ESM.xlsx-Signatures_of_selection-Unnamed_42
Caption: Supplementary Table 1
Genes (8): ARL9 EDEM2 GRIN3B LCLAT1 PLXNC1 RNPS1 SOX15 TMEM259

Column: 41598_2018_31304_MOESM2_ESM.xlsx-Signatures_of_selection-Unnamed_43
Caption: Supplementary Table 1
Genes (7): ABCA7 CEP83 FXR2 HOPX MBD3L3 PROCR TMEM259

Column: 41598_2018_31304_MOESM2_ESM.xlsx-Signatures_of_selection-Unnamed_44
Caption: Supplementary Table 1
Genes (7): ABCA7 ARHGAP45 FRYL INSR MMP24 SAT2 TMCC3

Column: 41598_2018_31304_MOESM2_ESM.xlsx-Signatures_of_selection-Unnamed_45
Caption: Supplementary Table 1
Genes (6): ARHGAP45 EIF6 NDUFA12 POLR2E SHBG ZAR1

Column: 41598_2018_31304_MOESM2_ESM.xlsx-Signatures_of_selection-Unnamed_46
Caption: Supplementary Table 1
Genes (6): ATP1B2 NR2C1 POLR2E SACK1C SBNO2 SLC10A4

Column: 41598_2018_31304_MOESM2_ESM.xlsx-Signatures_of_selection-Unnamed_47
Caption: Supplementary Table 1
Genes (7): FGD6 PEX11G SBNO2 SLAIN2 STK11 TP53 UQCC1
